Paper: PMC6151204
Source: Rummagene, which extracts columns of genes from supplementary tables. Genes are given as human symbols even where the study used another organism, and not in the table's order.

Column: JIR2018-7232717.nxml--Unnamed_0
Caption: pair 1.7 and 1.22, with the higher and the lower increase, respectively. PHA stimulation (**Table 2**)  Cytokine concentrations (pg/mL) in phytohemagglutinin-stimulated (10 μg/mL) cocultures of MSC clones with PBMCs (mean ± SD)w/o MSCIL-1βTNF-αIL-10IFN-γIL-4IL-2IL-22IL-13IL-17AIL-9IL-5IL-12p70
Genes (9): IL4, IL22, IL17A, IL10, IL5, IL2, IL1B, IL9, IL13
